Source: Rummagene, which extracts columns of genes from supplementary tables. Genes are given as human symbols even where the study used another organism, and not in the table's order.

Genes (6): DNMT1, DNMT3A, IL1B, TET1, TET3, TNFAIP8
Column: Data_Sheet_1.docx-0-mRNA
Caption: and 3 h 30 min (P = 0.032) after smoking compared to placebo (see **Supplementary Table 3**)  Click here for additional data file

Genes (6): ACTB, DNMT1, DNMT3A, TET1, TET3, TNFAIP8
Column: fpsyt-13-887700.nxml--Gene_symbol
Caption: in mRNA levels in cannabinoid receptor 2 and DNMT3A at the 4-h time point (**Table 4**)  Differences in mRNA levels from baseline in leucocytes in three treatment groups after smoking marijuana or placebo cigarettesCannabinoid receptor 2 (CB2)DNMT1DNMT3AIL1BNR3CTET1TET3TNFαCannabinoid receptor 1 (CB1)

Paper: PMC9290435
